Paper: PMC9626644
Source: Rummagene, which extracts columns of genes from supplementary tables. Genes are given as human symbols even where the study used another organism, and not in the table's order.

Column: 41598_2022_23076_MOESM1_ESM.docx-5-Unnamed_0
Caption: and sex-matched HCs were enrolled. Demographic and clinical information is summarized in Supplementary Table **S1**  Supplementary Information 1
Genes (10): C5, IL6R, CCL4, IL6, IL18, CCL2, CX3CL1, IL1RN, VEGFA, CCL3
